Paper: PMC7572469
Source: Rummagene, which extracts columns of genes from supplementary tables. Genes are given as human symbols even where the study used another organism, and not in the table's order.

Column: NIHMS1581044-supplement-2.xlsx-YAP1_DE_genes-Gene
Caption: not cause significant changes in the expression of NEPC markers either (sFig. 2 and **sTable2**)
Genes (86): ABCG4, ACTA2, ADM, ANKRD1, ARMH1, ARNT2, ATF3, BLID, BSCL2, C1QL3, C9orf152, CDH8, CELF5, CHRNA1, COL17A1, COL2A1, COXFA4L3, CP, CPEB3, CSF3, CTSW, CXCL2, CXCL3, CYP26B1, DNAH2, EFEMP1, ELOVL7, FAM167A, FBXO2, FHDC1, FRK, GBP5, H1-3, H1-4, H2BC13, H2BC15, H2BC18, HOXC9, JAKMIP2, LMCD1, LPAR4, LPAR5, LRAT, MAP7D2, MAP7D3, MMP9, MROH8, MT1M, OPRL1, P2RX7, PAX8, PGF, PIP5KL1, PITPNM3, PPM1N, PRICKLE2, PRKRIP1, PWWP3B, RAB43, RETREG1, RND1, RP1, RPS10, S1PR1, SH3GL2, SLC44A3, SLITRK6, SMIM1, SNAI1, STX11, STX1B, SYNE3, TAGLN, TMEM185B, TMEM42, TNFRSF11B, TNFSF13, TNS1, TPM4, TRPV3, TUBA8, UNC13D, YAP1, ZNF429, ZNF583, ZNF727
